Gene lists read by software from the paper's tables and supplementary files (Rummagene). Names were converted to human gene symbols, whatever the organism studied; row order is not kept.

Genes (19): ANXA6 ADAM33 IL12B CDKAL1 HLA-C NOS2 IL13 STAT4 RNF114 IFNLR1 NFKBIA LEP LCE3D NCOA5 REV3L CD40 TNFAIP3 KCNH7 FBXL19
Column: etm-11-04-1217.nxml--Unnamed_0
Caption: Genotype frequencies of the 32 SNPs in both groups are presented in **Table I**  SNPs analyzed in patients with psoriasis and controlsGene/SNPHLA-CHCG27RNF114IL-12BANXA6ADAM33LTA; TNF; LTBIL-13NFKBIANCOA5NOS2CDKAL1IL-28RALCE3DKCNH7IL-23A;STAT2LEPTNFAIP3LOC101927805-LOC10537697STAT4REV3LIL-23RLINC01185ERAP1;CASTFBXL19CD40

Paper: PMC4812537
